Paper: PMC9334849 (part 4 of 6)
Source: Rummagene, which extracts columns of genes from supplementary tables. Genes are given as human symbols even where the study used another organism, and not in the table's order.

Column: Table_6.xlsx-Sheet1-Subcataneous_E20-D1_only
Genes (1370): ADORA2A, TESC, NFKB2, SRRM1, TNFRSF10B, CYTIP, TEK, HIP1R, DEF6, NTRK2, PLEK, CCM2L, DIPK2B, EDN1, PI15, MBP, SBNO2, FOXM1, CENATAC, RHOJ, SMC4, RBMS2, SLC36A1, DOCK2, KMT2E, UNK, GSE1, TIAM1, RGS4, ITGA3, PANX3, BCL2L11, RNF122, PLEKHA2, LARGE2, ZBTB25, SPECC1L, RASGRP3, SLC25A37, ST6GAL1, RPS6KL1, HCLS1, RANBP10, TRAF3IP3, DPP9, RAD51D, RHOG, ANAPC16, ATP6V1C2, NPL, ACSF2, SHKBP1, GATA2, CLK1, ATP1B1, RGS18, TMEM119, ENPP2, MYO1A, CD80, REEP2, CLIC2, PTGR1, RASGEF1B, CD200, CTTNBP2NL, ICA1, ZFPM1, PRDM15, AMPD3, PRKCB, PFKL, ID3, BOC, ABCC6, UROS, STIM1, AFAP1L1, ANKS1A, GLYCTK, ABLIM3, KLHL18, FITM2, BACH1, SLC16A6, TGFBI, CHD7, ANKRD10, RALA, WWC2, PHLDB1, GHDC, CYBB, TBC1D13, PKN1, MCF2L2, CAPN3, CDC45, STAB1, FABP7, XIAP, KNSTRN, PDGFB, ATP6V0D2, PLXNC1, P2RY6, CD164L2, PRNP, DENND2D, MYH9, AP4B1, CLDN19, TMEM268, CREG2, RACGAP1, CPED1, OTULINL, HES6, MAP3K14, AK1, PDLIM1, MYCT1, TIE1, COMT, ZMYND10, SLC68A1, DALRD3, MEX3D, DEPDC1, DAGLA, LZTR1, MAFG, TFRC, ALOX5, GALC, LIMK2, ZC3H7B, ENTPD1, GPX7, KLHL6, FNDC3A, ARHGAP19, HELZ2, OCLN, MTSS1, SNTA1, FILIP1, ZDHHC18, IRF7, UNC13D, YPEL1, NUF2, CNOT10, EFNB2, CRPPA, HOXB8, UGT8, SEMA4C, SENP1, SOST, EP400, LPCAT3, MAP3K6, RHAG, SEMA3F, NECAB3, WFIKKN2, CABLES1, LAMA4, LIMK1, MYLK3, PDGFRB, ENTPD7, TICRR, ZDHHC13, HIVEP3, FAM13A, EDNRB, INTS6, RASGRP1, KIF18A, VEGFC, CYTH4, SLCO3A1, SPNS3, ZBTB48, RTN1, CD48, FECH, LIG1, TRADD, TAF4, NARF, SYDE1, EHMT1, WNT16, CPN2, MPRIP, GALNS, MST1, ZBTB39, ATF3, TTYH3, COBLL1, CLK2, PGAP3, MLF1, TLNRD1, NUP210, CSF3R, WDR59, FRMD4A, ENG, FAM149A, ANO1, ARHGAP26, TMOD4, P2RX4, GGT5, SEMA6B, GYS1, EPHA4, SLC43A3, MAP4K5, ANGPTL5, CASP10, EPB42, EEF1D, TET2, ATP2B1, CAMK2B, PRKX, NECAP2, TOR4A, ARHGEF28, MRRF, TMEM154, CSF2RA, KIF2C, TMEM86A, LCP2, SKA3, RNF213, BMPER, ANPEP, ELOVL7, CMKLR1, BLVRA, MECOM, CDC20, HTR7, MYO9A, IFI6, FAM193B, NMRK1, GRK2, NCAPD3, JAG2, GDA, PCOLCE, GDF11, LMX1B, GASK1B, SYNM, MGME1, FLT4, ABR, DTX3L, ZNF366, CARD9, PIK3R1, RSAD2, SNAI1, RIPOR1, CHIC1, PUSL1, TAB1, CFTR, UCKL1, TMEM140, WDR90, FBH1, CDH2, ECE1, TNC, PCDH18, SMC2, PRIMPOL, GPRIN3, SGSH, ABITRAM, CNN1, IRF1, EMX2, EYA4, TAL1, NMNAT3, TBX2, ABHD3, ID1, ZDHHC7, FMNL3, SOCS2, SLC16A3, ACTG2, IKBKE, PTGER2, RNF169, P2RX7, NRIP1, RBM5, CNDP2, TGFB1, SEPTIN12, UNC93B1, CENPO, PGRMC1, ITPRID2, CAPN10, CDK2, CTSS, LRFN5, TNFAIP8, ASB6, LBH, KCNAB2, SCPEP1, PARP12, TSHZ1, E2F4, NADK2, BCL6, PLCG2, UNC5B, SPRY4, MAPKAPK3, DHX58, SLC26A11, NDE1, DGLUCY, SYNE3, RNF208, ADGRG1, MAP3K21, MLKL, ARID1B, VOPP1, RHBDF2, ST8SIA2, PTGDR, FLI1, SYNPO, COLEC10, FKBP6, SMAP2, TNS2, FBN1, RFFL, ARID3B, TMC7, RPL37A, GPD1, SUSD1, SREBF2, SORL1, GAB3, MGARP, LMO7, PFKFB2, CD1B, NCAPG, PTK2B, SLC12A7, KCNQ1, ZNF395, ZNFX1, SLC16A1, ZNF341, FAM117A, ZC3H11A, KCNK1, ARHGEF16, DPT, DOCK9, DLGAP5, NLRC5, RAP1GAP2, ARPC1B, NPR3, MCM2, SLC4A11, ADNP2, NEFL, CLCN7, AKR1D1, NCF2, HJURP, TNFRSF21, MGAT5B, ADAR, NRROS, USP44, HOXB5, IQGAP2, MEOX2, PON2, PTGES3, SLC46A1, PLAU, ITGB3BP, GPR65, TRIQK, ACOT7, FZD9, ACKR5, KDM2A, TJP3, ATXN7L1, CDC25B, P2RX1, BUD13, DNAJA1, SMPD4, ELMO3, CXCL8, SLC8A1, RNASEL, CCND3, SEMA3G, FN1, SH3BP4, PTPN6, P2RX5, FGFRL1, CAPN15, ATP8A1, THEM4, PCBP4, GM2A, DOK1, SLCO2B1, SMCHD1, MAD2L1BP, ZNF821, LPP, OGFR, EVA1C, NEK8, TUT4, DGKD, GXYLT1, SYNGR3, ANKRD9, GCNT4, GAS2L3, PIK3R6, C1QC, DENND6B, VRK2, NPRL3, KMT2D, KIF15, LMO2, ITGA2B, SLC46A3, TPGS2, TIMD4, STX10, ARHGEF10L, LGALS2, CENPE, CRISPLD2, E2F8, STXBP1, FES, ZBTB8B, SLC9A7, HEYL, KRT7, PCGF1, FMNL1, TXNRD1, RFTN1, AGPAT3, RBPMS2, FANCL, SRI, PIK3C2B, TIAM2, ME1, CSTA, APBA3, SLC7A5, GLE1, LPXN, KIAA0753, TTC31, PAPSS2, TAPBP, TIMM10, SPI1, EOGT, CCNB3, PDLIM5, PDIK1L, JAG1, LENG8, SOAT1, CALHM2, ACKR2, CAPN1, STOML1, GLCCI1, ACER2, RGS3, HCFC2, DNASE2B, MCM4, EFHD2, RUBCN, SDK1, EMID1, ZNF414, BCORL1, CTNNBIP1, TUBB1, GFRA4, MIIP, COTL1, MALL, GABPB2, NOTCH1, JADE2, PLCXD1, OSBPL7, CASP9, ATP1A1, ARAP3, TMPRSS13, TMEFF2, IRF8, VNN1, PPP1R3B, PTGS2, CHMP4C, CASP2, ASXL2, PLCB2, GLCE, TRIM33, GPR137C, NKAIN4, LYPD1, CCR2, CENPF, ARAP2, PNPLA3, MERTK, LIMD2, RASIP1, IGSF6, FSD1, C4A, LRRC8D, CBL, CSRNP2, AGTR2, CDK5RAP1, ARHGEF39, ST8SIA4, IRAG2, PPIL3, CNP, MMP1, FHL5, RBBP8, HLX, MAPK11, CENPN, NINJ1, TRAFD1, SUN2, TCIRG1, ATP1B4, DAPP1, LAPTM5, AGT, TTC17, VSTM2B, MLH1, REEP6, AQP1, ADAMTS14, AQP3, TNFAIP3, UTP23, CHAF1B, MAPK13, TP63, MGAT4A, PLIN2, CACNA2D1, BTBD8, ITGB2, FOXK2, PRR5, CHD2, CCDC88C, LYPD6, ARRDC1, PXK, GMIP, MFAP5, TTK, SLC4A7, ABCC5, SSRP1, ADSS2, TESK2, HGF, RIF1, PIAS1, MYO7A, MCF2L, PIK3R5, NCAPD2, DUSP16, IL16, PITX2, CDC34, MAFB, HYAL3, ABLIM2, TEX9, TNNI2, TNRC6C, BMP2, RPS6, SASH3, PHACTR3, NTN4, CARD11, HOXA2, RUNX1, BORA, SEPTIN4, PIGY, ESPL1, PDE9A, TMEM168, TSPAN32, TTYH2, PLA2G7, PHTF1, PPM1J, CCR5, PPP1R1A, RDH11, TSPO2, NUSAP1, ENGASE, HOXB3, CLK4, SRD5A3, CYP2D6, ITGA4, ERMP1, RASSF2, RASD1, PLEKHG5, CTNNAL1, FBP1, NEURL1, ANK1, IFNAR1, HOXB4, GINS1, CREBRF, VWF, FGD5, CASKIN2, FBN3, RGS9, HEXB, PLA2G4A, KHDC4, SRC, VSIG4, AP2B1, MSANTD2, RAB31, RERGL, THEMIS2, PIK3CD, ZNF703, SGCG, SLC14A1, SLC2A5, SH3GL3, ANKRD11, DDX11, ALOX5AP, SLA, MSH4, PRCP, PLP1, MECR, HS3ST1, CITED2, ZNF710, LIN7A, BST1, CD28, VAV3, SLC66A1, EIF4E3, MYD88, DCX, GNAO1, KIF18B, FAM234B, LUC7L3, S1PR2, UHRF1, ERAP1, PATL2, LAMA3, LY96, SIPA1, RAMP3, DENND3, RFWD3, KDR, ETV5, CD83, TMEM47, SCG5, SOWAHC, MICALL1, EMC6, NAALAD2, CTSD, CXCR1, VGLL4, ALG8, GUSB, MFSD12, HSPG2, CLSTN2, NFKBIZ, ABCG2, IRAG1, TENT5C, WASF3, KCNK5, ABCC9, IFIH1, SH2D3C, IFITM5, MX1, RSPO2, RNF44, ACTA2, HMOX1, IFI35, USP49, MAOA, PIAS3, MAPT, CYP4V2, CYB561A3, WRNIP1, CCNA2, MAP1B, TSPAN13, BCAS1, HSPA8, ADAT1, TRANK1, AGBL5, ANLN, NPTX2, CD9, ITGB3, ALDH3A2, BCL2A1, LITAF, C1orf159, LIPA, BTK, ATP8B3, TNNC2, PAN2, POLR1B, DDHD1, TMEM229B, AMN1, MAD2L1, SLC2A9, ADRA2B, NAGA, KLHL27, KPNA2, ZCCHC14, MYOC, PARP9, ITGA6, RNPC3, APAF1, RXFP1, SUCNR1, F10, SLC27A1, ADGRG6, SYNJ1, ACP2, KIAA0513, THSD4, SUGP1, STK10, FCRL4, SAMHD1, TINAGL1, CCNF, MYH11, PARVB, CENPT, ASPHD2, HOXB7, WDFY2, TCF15, DIXDC1, IL17RA, RIN3, SOX18, METTL27, GBGT1, ARHGAP11A, LYN, ASAP1, SOX13, NHSL2, TNFRSF1B, EXOC6, PHF11, CDA, PYGB, TM7SF2, DPP4, ARHGAP30, MMP28, G2E3, HOXA3, CD180, FAM161B, STAT1, F8, PODXL, LRCH1, ABHD17C, TUB, IL13RA1, FBXO39, HYLS1, SHROOM4, STK11IP, SDC3, HEPH, GALK1, BLNK, PLEKHA6, GJA4, RCAN2, SCRT2, TLR3, SNAP91, MEF2D, FLT1, IKZF1, GPR34, PARVG, SLC44A2, C1R, SMARCD1, FYB1, SYK, STK17A, PALMD, CD40, SPIDR, SLC23A2, NCF1, PAK4, ASPG, KIF23, FCHSD2, OTUD4, MANSC1, ITPRIP, MFSD2B, IL10RA, NREP, GRK3, ADAM33, EZH2, CALM2, SLCO2A1, TSPAN4, SLC9A5, LCP1, ADAP2, TM7SF3, DOCK8, TFAP4, SLC45A4, RHOH, CADM1, ARSA, SYNJ2, MAN2A2, FBXL18, TOP3A, HOXB2, SEC14L1, BTG2, RNPEP, DCLK3, ABCA5, LTF, TGFBR2, STK39, MAP1A, PROCR, STC2, ETV7, STX17, FAS, DISP3, CHTF18, PPP1R17, HACD4, NMI, CD93, SPRY3, SLC49A3, OMA1, INSRR, GGA3, PLK1, BMF, CALCR, PCDHAC1, TBX3, YJU2B, IGFBP2, GCNT7, P2RY8, TERF2, TNNT3, TMEM204, BCO1, BLK, FUT7, SMC6, NTRK3, APBB1IP, IL4I1, NCKIPSD, IGF2BP1, ACOD1, HEY1, G6PC1, KCNJ2, NEURL1B, MYLIP, TMEM245, PLAGL2, UBE2C, SSH2, NAPB, ADA2, KIF4A, MPZ, LRRC8A, NBN, UST, TBC1D1, ALDOB, PTPRC, ACE, HELB, S1PR1, DDX17, HDAC7, EPHA2, NMT1, EVL, CDK1, FBXO5, STARD5, SEMA6C, DDX55, SOX8, PLEKHA5, ATP2A3, FKBP15, SNX22, C3, SLC35B4, PRR11, TAPBPL, ELK3, SLC37A1, CALCRL, PLA1A, ITPK1, TMEM26, CFD, RBM43, RNASE4, TNNC1, TICAM1, SORBS2, CYP3A4, PSTPIP2, TLR7, RGS10, EIF2AK2, KAZN, BBS4, RHBG, PLA2R1, SIN3A, PMAIP1, CCL4, IL6R, PTTG2, LRRC8C, RFTN2, HES4, HMMR, NETO2, ASXL1, CDKN1A, ADGRF5, PPP2R2C, TEC, SPDL1, GNAI2, CACUL1, SOX17, FAM110D, TGIF2, RASL12, HOOK3, RASL11A, ST3GAL1, TOP2A, FGR, S100A16, SQSTM1, NFKBIE, MMP9, FHOD1, TNFRSF25, IL20RA, OSBPL11, ADPRM, TMEM39B, ETV1, PLEKHA7, RAD54L2, INPP5D, SH2B3, RASSF5, EPAS1, MCOLN1, SH3BP2, PLXNA2, MGST2, PLK2, ENO2, GATD1, CMTR1, RBM47, SLC41A1, CEP76, PNPLA6, INCENP, MITD1, IFITM3, GPR20, STIL, NT5C2, CDC42EP3, GPR137B, TBXAS1, CCNJ, FOXP4, ACVRL1, TMEM123, NCKAP1L, ACP5, LGALS3, NEMP1, ARHGAP25, ISYNA1, ZDHHC12, CASTOR1, SLX4IP, CTSC, SZT2, P2RY13, SUV39H1, ASAP2, SERPINB1, MYLK, GSDMA, ASPA, MTFR2, DSCC1, CDK5R1, PLEKHO1, DDX42, ZNF362, PRKCZ, FGD4, DOCK11, TMEM71, SLC11A1, NFIL3, ITGB5, NR2F2, RUNDC3A, NBEAL2, PTPRE, NDC80, RSPO4, HCK, ZC3HAV1, TSEN54, SLC4A1, RNFT2, ADD2, ADTRP, TMEM106C, NOL4L, TMEM68, H6PD, UBE2T, TBXA2R, ITSN2, CCNB2, CDH5, RUNX1T1, GEM, LAMA5, GJC1, SNX19, CTSH, XKR4, STING1, CMPK2, KRT15, RBL1, STEAP3, KCTD12, DNMT1, PIK3AP1, RWDD3, NPNT, PER3, TLR4, SATB1, TRIM24, IDH1, KYAT1, LSS, ARHGAP15, SLC29A3, ZFC3H1, CSF1R, HPD, GIPC2, SLBP, ARHGAP45, DHH, ACOT13, EFNA2, CCM2, SAXO6, TERF1, GBE1, C1QB, ZNF142, C1orf216, KDM1B, TTLL1, SCARB1, LMNB1, RCSD1, IGSF1, TAGLN, GJA5, SLC46A2, LRRK1, GPR62, SPC25, SUSD4, HOXB6, NEK2, CLCN5, IFI30, CYTH1, DUSP6, LPAR4, HPSE, PRMT7, TYK2, PLEKHM1, MCFD2, TSPAN2, CTSB, PLD1, KLHL3, AURKA, TGM4, SWAP70, LFNG, IGHMBP2, RFX5, RGS5, MAST3, PLAT, ARL4C, BAHCC1, ORAI1, RHPN1, TCIM, PSTPIP1, B3GNT4, GCNT1, STAT2, GRAMD1B, GCH1, ARHGEF9, ZMYM3, CYP26B1, C3orf18, PIM1, LHX6, ZDHHC4, LRMDA, RGS14, MCM5, SULF1, OSBPL3, SLC37A2, LDHA, GPATCH8, ATP13A2, GFI1B, COXFA4L3, GTSE1, MAP2K3, IL1RAP, STAU1, ASPM, MCAM, WWP2, ITPKA, ATP6V0D1, PIAS4, GATA6, PAFAH2, FRMD4B, LRR1, TRIM2, CD44, ITGA7, IPMK, IQGAP3, BIN2, FDFT1, KIF11, NFATC2, TNFRSF11A, PHF2, B2M, RAB3C, ARHGAP27, UTRN, NALCN, NCF4, IL18R1, GCG, HERC3, NOS3, FERMT1, RASAL2, NPC2, EFR3B, AGRN, SNCA, ARHGDIB, MELK, CD14, GAN, IRF5, SAP30L, RAC2, ANO8, MYO1F, WDCP, SOX10, PYCR1, PPP6R2, DENND2B, ACSL5, DLK2, TIPE1, CDK18, ABI3, SLC60A1, MARCO, EVI2A, HAGHL, DLL1, LRRN4, DMGDH, TTC14, RSRP1, LIFR, CLSTN3, CCNL2, CNTRL, CGAS, ACAP1, F13A1, TPX2, BBS2, TRIM25, ARRDC2, CHTF8, NPC1, WFDC1, KAT7, LDB3, TACC3, PYURF, KCNH2, FOXG1, SRGAP1, PPIC, P2RY1, ATP10D, INTS9, MGAT4C, IL33R, AMPD2, DGKA, ZNF687, RFC1, CXCR4, IER5L, SORCS2, ACSBG2, ADRA1B, NOAZFP, ECT2

Column: Table_6.xlsx-Sheet1-commom
Genes (124): TSPAN18, CCN5, CHCHD10, NCAPH, B3GNT5, ANKRD13B, FBN2, LMOD1, ALDH1L2, COL6A2, ONECUT3, UPP2, ENTPD3, MATN2, TTC8, SNX11, BIRC5, C7, NPTX1, MFNG, PHTF2, SLC15A2, BUB1B, C3AR1, B3GALNT1, CENPI, RNF144A, DDHD2, COL28A1, CASP7, MRNIP, PMP2, PTN, PTAFR, LIPC, SMOC1, MMD2, HAO2, ADRA2A, DDIT4, ACOT8, FOS, THRB, DOCK3, PRIMA1, OPTC, DRAM1, RFX2, DES, RGMA, KCNQ4, LOXL1, TGM3, LCAT, ASPN, REM1, ABCC8, RNASE6, ECM2, RRAD, CCDC80, LGR5, CPEB2, STC1, MCM3, GSTO1, RIPPLY3, IL1RAPL2, MDFI, SMIM3, CDC42BPA, AOAH, CENPH, TIPE3, TPPP3, TCEA3, KCNC2, GRIN3A, HLF, CENPW, REEP4, CPZ, ENTPD2, TFPI2, CKAP2, CDCA3, GPR183, CXCL14, C1QA, TNFRSF6B, ST14, NMRK2, RANBP3L, DCLK1, HNMT, GSTA3, INHBB, CKS1B, PLPP7, HIF3A, SLC2A6, CNTNAP1, AMY2A, CLEC3A, TK1, DUSP5, CNR1, ASIC4, IL15, ADAMTSL5, CYP17A1, MYOZ3, PRKAR2B, GRIK1, MC5R, DGAT2, CHODL, C1S, PRSS23, MCM10, PLIN4, BUB1, SLC1A1, STOML3

Column: Table_3.xlsx-subcutaneous_adipose_tissue-E14_vs_E20
Caption: FDR <0.05 and log2|FC|>1. All the DEGs between different development stages are shown in **Supplementary Table S3**  DEGs list  Click here for additional data file
Genes (1842): LGR4, LAPTM4B, SMC2, TRIL, PLEKHB2, RHAG, KCNE3, ITGA6, MAPK13, MSC, UGDH, PDE5A, PROS1, LSS, IL13RA2, RREB1, ADAM19, CSRP1, FBXL22, DBNDD2, HOXD3, CPN2, DOP1B, PIGQ, NKTR, OCM2, NPY, CD34, TMEM131, GRB10, RNFT2, EFR3B, BCHE, ADSL, SLN, HOXB2, DUSP16, ABCC4, INHBA, LGALSL, PLAC9, ACOT13, CEPT1, PRDM1, NECTIN1, TBX2, GALNT16, CTNNAL1, TMEM61, PBXIP1, AURKA, TMOD1, HECW1, NRBP2, CDH4, LRRN1, BLTP2, DNASE1L1, TFAP2C, KIAA0753, RAP2A, TIAM1, ARHGEF4, EFNB2, KLHL17, KCNH2, RSPO3, EGFL6, BCAS1, FHL2, MIS18BP1, TTC9, PTPN3, ARNT2, MEX3A, ZC3HAV1, OGT, GATA6, ADAT1, PEX11A, OCLN, DGAT2, LRRC1, ARID5A, ZC3H12C, HIPK2, VILL, HPGDS, HBZ, COL6A2, CDS2, LRP6, TNNI2, TUBA1B, ARID3A, PROM2, KRT14, SERPIND1, PFKM, ALG8, BAHCC1, GAS2L3, MEST, ACKR3, ARSI, CAPN1, PCP4, IL1RAPL2, RPL26, ETS1, TRIM29, PODN, EPB42, NFKBIE, HAUS3, KRT5, SLC16A1, HES1, S100A16, PHTF2, SLC4A1AP, CENPI, MYLK, MSLN, CD93, ASXL3, MATN2, MCM10, RAD51, ZNF367, PMP2, CDC20, MARCKS, NEGR1, PMVK, RBM24, SMPD1, STRBP, TNIP2, HTR2A, HSD17B7, AADAC, MCM6, NGFR, LCAT, PHLDB2, ADAMTS3, FLRT3, GREM2, C1QTNF2, TMEM26, PRELP, SCD5, TGFBR3, LEF1, ENDOU, WDCP, GJA5, CAPN6, BPGM, PLIN4, PRRG3, GPR183, INPP4A, IP6K2, DDX5, CHCHD10, LOXL1, NMRK2, SOCS3, PDE3B, NR2F2, FGF22, SNCAIP, ARID3B, AOAH, MEX3B, ABCA5, F10, CHRNA1, SLC29A1, CENPN, TFRC, BCORL1, ACTG2, GATA2, PENK, ENGASE, CDCA3, TAF1B, SH3TC1, GSTT1, IL11RA, MELK, APCDD1, BIRC5, G2E3, SRL, KRT23, INSRR, DNMBP, THRB, DENND2C, SH3GL1, LPIN1, CHAF1A, HSPA8, GRAMD1B, SYTL2, RGS3, CYYR1, TBX22, DCLK2, CHP1, TSHZ3, SLCO3A1, TRIM55, PRDM15, CMTM7, GATA3, TMLHE, ANKLE1, TXNDC16, TMEM169, TCF7, GDF11, REEP1, GAS2, DRAXIN, MC5R, MPZL1, FEN1, TTC14, FOXRED2, SMTNL2, TLL1, CADM1, RALGPS2, GREM1, TPX2, WDR6, KIF11, ZHX2, MCM2, COL17A1, ACTA1, PLXDC2, LAMB4, SMAD1, P2RY1, STK17A, RIPPLY3, TTYH3, EPHB6, CDKN1A, PRIM2, CDH13, SCN4B, SPIRE2, CLEC3A, FBXL7, PLAGL1, GLB1L2, UQCC5, RABEP1, EIF4EBP1, MGAT3, C1orf198, ADAM22, PANX1, SLC4A1, NEK3, MTF2, CHST8, PIK3R5, SLC24A3, LBH, TTC39A, RNF19B, CREB3L1, TENM4, ATP2B1, SH3YL1, PAG1, FANCL, GRIA3, CHRNA4, ZNF503, CD24, ADGRL2, DHCR24, IL1R1, C3orf18, GRIA1, ASXL1, ZBED1, RGS4, PLXNA2, HAO2, ASB9, PRCP, ASAP2, CYP11A1, MYCT1, PTPRF, PTPRK, ADAMTS7, CHTF8, NFATC2, EGR3, TMC7, ADNP2, E2F1, ADAMTSL5, EGLN3, TRPV2, FER, ATP11A, KCTD1, UROS, ACSF2, LPP, RIC8A, CTSV, PKP1, EML6, NCAPD3, IRF6, NOS3, DISP1, PALD1, DUSP1, APOBEC2, SRMS, SDK1, MAPKBP1, FBN1, CREG1, FMOD, CRIP1, GLIPR2, EVL, GEM, IL15, CEP55, LY96, PACSIN3, SCUBE2, RNF144A, SCRT2, ANO1, GTF2IRD1, OIT3, PRAG1, MANSC1, SMYD1, ZDHHC15, SLC16A2, FST, MEOX2, NR1D2, SLC1A2, NEBL, DEPDC1, MFAP5, PHKG1, ESCO2, AADAT, FABP7, TM7SF2, FBN3, CYP4V2, MAP7, SPON1, MED12L, PRKAA1, MPP7, MYOM3, KPNA2, IL13RA1, GLYCTK, RFTN2, SMC4, NEU2, BCAT1, LRFN5, TIE1, HOXA3, KLHL4, ZNF710, NEK2, SLC35F1, DLG3, NBEAL1, CCNB3, FDX1, BCL6, GREB1L, PPBP, NPAS2, ANKRD13D, MYCL, CHDH, CHD7, PTGER4, PYGO1, PCDH1, DLX3, SIX4, N4BP3, COL22A1, GNAI1, AMPD1, THRSP, CA5B, HIP1R, UST, TRPS1, CDK2, KLF9, SPIRE1, ELOVL7, RGS9, CEP250, DYNC1I1, KIF18A, NCALD, PTPRS, LTBP2, ITPKA, FBXL2, ANOS1, ACTN2, ESPL1, KCNK2, CKS1B, CDC42BPA, NDEL1, SYT6, OLFML1, GHR, NEFL, FA2H, PTPRN, DACH1, TMEM130, TNNT3, RAB3C, TPM4, C1QC, TXN, AGRN, C1orf159, CLDN1, FRMD4A, TP53INP1, DYNC1LI2, LURAP1L, AASS, STOX2, MAN1B1, CCNB2, NPNT, PCYOX1L, FRMD4B, BBOX1, ITGA1, HTR1B, NID1, TLE3, TFAP2E, FIBIN, AGTR2, ANO3, MMP28, NKIRAS1, MGLL, SERPINF2, RGS7BP, ALDOB, MCFD2, MUSTN1, LRRC75A, SCG5, PLSCR1, MYCN, TULP1, NRN1, CEP131, CNST, ERBB3, LARP6, MAL2, TCF21, KIF18B, NEU3, HSF2BP, NOL4L, FCRL4, RHOC, TGM2, HACD4, ACAP3, CNTN1, TUB, BDKRB1, CAMK2N1, RCAN2, SPON2, ANLN, DOT1L, TGM4, SERPINB5, MYOZ1, SKA3, POU2F3, ACAT2, ZBTB25, LMBRD1, CCNI2, TMTC1, APLNR, GJA4, CACNB1, TPM1, SLC25A20, MST1R, SCIN, CARF, BCL2L15, TRAF3IP3, IL33R, PNPLA2, TNS2, NUBP2, ABTB3, ACSS2, SEMA5A, EFCAB5, WWC1, RARRES1, AP2B1, TSPAN32, STK35, GLDC, CAST, NELL2, PLEKHN1, EMILIN2, SREBF1, SLC14A1, RTN4, CP, ZNF692, S100A11, RRAD, PALMD, BOC, PUS10, ADORA2A, DCBLD1, ARHGAP27, CEP78, TSC22D3, KLHL3, CHODL, TCF7L1, BCL2L10, PHC1, SLC46A1, CTSS, SEMA3F, IGFBP2, UVRAG, CD9, MYH11, MKNK2, GPT2, LHFPL5, PDGFC, HEXD, RTN4R, HOXB8, FLT1, SLC25A37, PFKFB4, TOP2A, CNNM2, HMOX2, PDXK, HTRA3, SERINC2, SH2D3C, KIF26A, CGRRF1, ETNPPL, MAPK6, ABCC9, TMT1A, KIF4A, ADA, CCN4, CIP2A, ADGRG2, LRIG3, CENPO, FBXO48, CDH11, APPL2, NPR3, TMEM135, YPEL2, ATP13A2, VNN1, ASAH1, SLC15A2, DIXDC1, C11orf87, RACGAP1, RPS6KA6, ALOX5, MAST3, SLC39A6, GPR34, DIPK1C, LENG8, EME1, DHRS9, EPX, PPP1R17, FLRT2, RBM38, TLCD1, BORCS6, ARHGAP12, GFRA2, HLF, AFAP1L2, ARHGAP11A, IGFBP5, FBXO39, BNIP3, TP63, ADAMTS17, IDH1, ANKRD13B, FIGNL1, CFAP263, LOXL2, ASPM, PCBP4, NAV3, ABHD6, ANO8, MPZL3, TSPAN18, COL6A3, SERINC5, RELN, TFAP4, POPDC2, CCNE2, SLBP, TMEM266, CDC45, MYL9, MYL3, POF1B, PTTG2, INPP5D, CSTB, SQSTM1, DIAPH3, KDR, THSD7B, PTP4A1, SH3BGRL2, ADIPOR1, ST6GAL2, PGM5, MAPK12, CAPRIN2, ABHD3, GATM, AKR1D1, SOD3, NAMPT, GABARAPL1, HDC, LFNG, CALM2, PPP1R3B, MTSS1, ARHGEF16, ABCC8, NSUN3, FBXL8, HMGA1, DNER, HOXB3, NDUFA5, PCDH12, RAMP3, KIT, KRT80, ACVR1B, SLC27A3, FZD7, NTRK3, KDSR, MAP2K6, SEC24B, GRIK1, SEPTIN4, NMRK1, PTPRD, SLC7A5, GADD45G, MYOM2, GTSE1, NPTX1, CCM2L, DACH2, CYP3A4, ZNF395, NCAPH, PPP1R1A, ITPK1, CENPF, LAMA4, MAP1LC3A, PTGS1, WWP1, CAVIN1, MSRB3, KRT6A, CHAC1, SLC45A4, PPDPF, CNMD, WDHD1, MARCKSL1, PIK3CB, AMPD2, FBXO30, NCS1, HLCS, OLFM1, TPST1, ARRDC1, SNX24, SEPTIN11, RBBP7, MGP, ABCB11, CACYBP, ZNF362, CBX5, TMPRSS9, RSPO4, TMEM59, CCN1, ABHD4, GAS7, SDK2, TP53INP2, TBXA2R, KCNA2, VIPR2, SOX21, CDH5, CHST15, HACD1, CYB5R2, TFPI2, HJURP, STRIP2, SEMA6B, RBM5, FBLIM1, KIF2C, GPR18, PINK1, LECT2, AFF2, BLCAP, ALB, PTX3, MYOC, KREMEN1, HOPX, CENPL, GINS2, CAV3, CENPK, SGK3, SCARA5, DGKZ, KCNC4, CDKN2C, ATP6V1G1, GRIN3B, RELT, STAM2, PLPP1, RASGRP3, S100A4, TUBA1C, IGF2BP3, HAGHL, JAG2, UNC5B, ENTPD2, DPY19L3, ACKR2, NR4A3, BID, RFWD3, FBXO5, HEPH, TUBB1, ADIPOR2, EGFLAM, HIC1, DBNDD1, RGCC, SLC60A1, CRABP2, ATP10A, CEBPB, RGS19, ABHD17C, MFAP2, ELOVL6, COL20A1, CERS3, TMEM131L, APOC3, SFXN5, SLC9A7, DSCC1, SCRN2, SOX18, ERCC6L, TNFRSF9, ANGPTL5, MTMR6, PDGFRB, DUSP5, BNIP2, RFX5, POLG2, CDH1, CILP, MFSD2B, ACKR4, EPHB3, CLDN19, SLC12A2, ADAMTS2, PHF19, DNMT1, GPX3, ARHGAP39, RETREG1, REEP4, GJA1, ANGPT2, JAG1, BLNK, CTBP2, NFIL3, ACBD7, MCM3, ASIP, ZNF750, CHRDL2, ITM2C, BMF, C1QB, CNTRL, RAC2, TMEM108, KIF21A, CLIP4, ATP5ME, BCL2L11, FAT1, PATZ1, CYBC1, IFITM3, SEMA5B, GRTP1, SEPTIN12, TWIST2, TMEM72, HES4, TERF1, ETV5, DDX11, SLC26A5, NT5DC3, KPTN, CDKN3, IGFALS, HPD, ADAMTSL2, ASIC4, S100A9, COX7C, TANC2, CACNG1, PM20D2, SACK1H, KLHL27, CAMK1G, ASB6, VRK1, MTSS2, CDK1, TGFB2, GALC, SHF, SERPINF1, JPH1, SVEP1, LIMK2, KHDRBS1, NGEF, NSA2, PRKAG2, TCEA3, GPR50, SMAGP, NIPAL4, CEBPD, ADAMTS15, AKAP7, LZTS1, EZH2, COL8A1, WAS, CASQ2, ROR1, CKAP2, RHBDF2, VANGL2, LOXL3, CTDSPL, COLGALT2, FGL2, SFRP1, CXCL14, SATB1, KCTD15, CDH23, IGFBP4, LIPH, GPD1, NUSAP1, ZMYM3, NADK, TGIF2, ZFYVE21, ARHGAP28, TSPO2, CASKIN2, COL26A1, SLC37A2, PDE7B, ITGA3, SORCS2, ADAM12, LYSET, MAP3K8, SLC16A6, SLC25A17, INSIG2, SCAI, TMEM167A, HBA1, MYCBPAP, CISH, DUSP14, HBM, PRDM8, TAMALIN, NAPB, RCC2, CAMK2B, TSPAN16, KRT7, PRSS23, ITGBL1, TTLL1, ADRA2B, NOCT, RPS6KL1, ATG9B, FOXP4, KIF15, MRPL17, WDR76, SCLT1, LIMD1, DLX5, AFAP1L1, SNAI1, NDUFB2, KDM5B, MYD88, C8G, FHL3, COLEC10, SDC4, PPP1R1C, NASP, MAP4K5, FRZB, TNFRSF6B, NT5DC4, NCAM1, CENPE, RYBP, ARHGEF17, TBC1D9, CHMP4C, BCL2A1, EMC6, UBE2T, CSRNP1, ACE, DGKA, CSGALNACT2, FAM167B, LRRTM4, SRXN1, NECAB3, ARVCF, NHSL1, PNPLA8, MTMR11, TPRG1L, RHBG, SIK2, FOXK2, ITGA4, TSHZ1, ARHGEF39, ABLIM1, FHL5, MT3, PCSK2, EMC7, HTRA2, MAT1A, PLK2, RTKN2, ASAP3, RNPC3, PLS3, FLT4, KIF23, PRKX, VGLL4, FAM53B, AHDC1, ADAMTS1, PYURF, DNAJB9, GJB6, ABCA12, CCPG1, TMEFF2, GPR137C, XG, INCENP, CYP51A1, ICOSLG, PRNP, ELK3, PLAG1, SOX13, MAD2L1BP, BLTP3A, HGF, CCNA2, RHOB, THSD4, LIG1, CHPF, MYH7B, ARHGAP40, RAP1GAP, MBD3, ENG, TMOD4, DPP10, MCM4, SLX4IP, HOOK3, DIPK2B, LRMDA, PMEL, SFN, HMMR, FTH1, PIK3R1, CADM3, SLC30A10, NECTIN4, BCOR, TGFBR2, LRR1, RNASE6, BMP5, ACP1, CHRM4, F13A1, EDNRB, CHTF18, CCDC92, HHLA2, FAM117A, TRAIP, THNSL1, VSTM4, TUBAL3, SPC25, TDP2, IQGAP3, PPP2R2C, ADAMTS14, LIPC, HOXB5, SHISA2, CENPU, CHRNB2, PAK4, RNF208, GINM1, MPZL2, MEX3D, TNMD, USP12, ISLR2, CYP17A1, ARK2C, AJAP1, SHROOM2, USP28, CAMK1, LNX2, CENPW, ABLIM3, GGT5, CAVIN4, MYH10, PXYLP1, DRAM2, ZNF516, MYO1B, LGI3, PHYH, MMP1, PIEZO2, GADD45B, DUSP4, CIB2, MEIS1, SHCBP1, KCNJ8, TNIK, RASA3, PRIMA1, BMAL1, UTRN, HMBOX1, PKNOX2, BRCA1, CNTNAP1, CLIC3, SPDL1, RGS5, GBE1, FECH, WFIKKN2, KLHL41, AREG, DNMT3B, FOS, FABP4, HMCN1, EPB41L5, MDFI, ESRP1, DENND3, LYPD1, ZFPM1, AOX1, CAV2, EDN3, LHFPL2, TET2, TICRR, VASH1, DPYSL2, FOLH1, RUNX1T1, GINS1, PRR11, CAPN2, ERBB2, EPHA4, GLCE, TAGLN, CSTA, SGK1, CCDC88C, TBX15, BAMBI, HOXA2, ADORA1, MAPT, HIF3A, SBDS, ADRB2, DNM1, DPYSL3, RNASE4, TACR1, DAPL1, SYNPO, DDX25, KIAA1217, ATP6V0D2, ADAMTS9, SEMA3G, S100A13, SSBP3, OPCML, GLCCI1, HSPH1, RASSF10, NR4A1, USP53, POLE, KMT5C, CCN2, FADS6, PPCDC, GLUL, MCM5, MCL1, SASS6, IGF2, NEDD4, G6PC1, CARMIL3, GAP43, TUBB, HMGB2, NCAPD2, TRIM2, C11orf52, RILPL1, SORCS1, PRRX2, ERBB4, STMN1, HBE1, DENND2D, AMY2A, P2RX5, PRKCZ, IGSF21, HABP4, MMP13, INPP4B, KATNA1, SAMD8, RASIP1, TMEM132A, CALCRL, BARX2, TFCP2L1, RBL1, ESM1, TNFRSF25, ZNF703, SMARCD1, PLEKHG1, ADGRA3, SPOCK2, RFESD, ENPP3, NR5A2, SOX10, PSAT1, KLF13, PROCR, PARM1, LRRC15, P2RX2, ATP6AP1, CYP2D6, CENPP, PI15, IRF8, TMEM86A, ERMP1, F5, JUN, FRMD6, CALML3, PCGF2, LYPD6, SYPL2, NCAPH2, TCF24, BORA, CALCR, CSRNP2, MPP4, JARID2, ADPRH, MYL1, DLK2, ABCD2, PPP1R3C, BTG2, SMOC1, TACC3, IGFBP3, CDH15, CRNN, MAST4, CAP2, STEAP2, PBK, ST8SIA4, OSR1, TGM6, THBS2, CPXM1, COL28A1, FPGS, DHDH, RFLNA, CENPH, CPE, MPRIP, LUZP2, RUBCN, PPT1, HMGN4, MYBPC1, SLC39A14, RIN3, SNX8, LAMB3, COL9A1, STEAP3, LAMA5, TCF3, ITGB1, WEE1, EPCAM, CCNF, ARPP21, ZZEF1, CENPT, DDHD2, SBK2, PIK3IP1, MYL10, SMAD3, ACTA2, ITGA8, RHOV, HSPB8, RDH10, PRIMPOL, GPNMB, VEGFD, TNFRSF10B, CMPK1, CHRDL1, RPS6KA2, CNN1, FGFR2, NHSL2, THY1, RAB26, RAD9A, SAP30L, TMSB15B, CASP2, CNTF, THBS4, TNNI1, SIK1, BLM, RHPN1, HEYL, MIS18A, VASH2, MRRF, SLC66A3, GMIP, TPST2, HS3ST1, KMT2E, CA13, ST8SIA2, PHACTR2, FGF16, ANGPTL2, SLC22A3, C1S, TNIP1, TEX9, DBN1, PRR5, SEMA4D, SPTLC3, GPRC5C, CLSTN2, FAM124B, LTBP1, ANK1, DSP, LGALS2, ARHGAP24, HELLS, TLR5, FAM20C, ATP2A3, SOSTDC1, FYCO1, EPHA2, GJB1, FMNL3, CERT1, ANGPTL1, SYDE2, SLC29A4, DDAH1, CNTFR, BUB1B, GFPT2, MSI1, UHRF1, TIMP2, HRH1, PIM3, MYOT, ENAH, FREM2, MCF2, LMOD3, ODF2, DPT, SLC22A16, FARP1, BRD3, APOA1, CHCHD2, MAPDA, MMRN1, TRIP13, CDS1, ETV1, LMNB1, MECOM, DOK4, ISM1, TK1, MCAM, CNKSR2, TM4SF1, CREM, NFKBIA, FANCC, SRGAP1, BCL2, SMURF2, NRIP1, EZR, CASZ1, COL14A1, KCND3, EFNA2, TUBA3E, PDLIM3, PRSS12, TNFAIP6, ALDH1A2, CDC42EP3, FAM43A, TIAM2, CLSTN3, CLTA, ZBTB16, CPD, C1QTNF7, STN1, LMNB2, CCR2, SLC11A1, SOX5, GAN, TUBB2B, LINGO1, EXO1, NUF2, ATP8A1, PTGFRN, CNR1, PRKCI, TNNC1, SAMD11, VDAC1, TMCC2, CENPS, AGBL5, OTUD4, ALS2CL, PCOLCE2, TTYH2, MOGAT1, SLC39A10, ITGB3BP, RAB25, CTH, BAG2, ARHGAP19, MYO1A, SYNE3, ACSL4, PSCA, MMP11, ANTXR1, ACTC1, IGF2BP1, PTAFR, UBB, SEMA6A, RASL11A, FOSB, GLI2, SYNPO2, SDR16C5, RNF150, GPR157, FNDC4, RAD54L, EPHA1, ROBO1, SDC3, BRCA2, SELENOF, ST7, MYL2, COL2A1, LYVE1, LZTS3, P3H3, GSE1, GFRA4, TMEM119, CORO2B, PPM1F, PHTF1, SS18L2, NEO1, FGL1, NCEH1, SOST, CENPM, PID1, CNTN4, FOSL2, ANKRD9, GCAT, ASAP1, SPATS2L, ACACA, WDR90, MMP16, PLK1, SLC39A13, MFSD2A, PLEKHO1, SIRPA, FOXM1, FAM171A1, PPFIBP2, DDIT4, ZFAND5, SESN1, BMP4, PIK3C2B, MGARP, SCG3, PNKD, STC2, PLLP, ITGB3, ACER1, ATAD5, MUTYH, SFXN2, BTBD6, CLOCK, POMGNT2, CCDC77, FOXO6, MRNIP, PIK3R6, CERS6, LMO7, NMNAT3, NETO2, PNPO, HACL2, LATS2, GAS6, CHN1, MEGF11, RHOJ, RUNDC3A, CABIN1, MMP23B, ZCCHC14, LRRN4, KLHL24, SUV39H1, OTUD3, RCAN1, NCAPG, ECT2, CPED1, GALNT12, HSD17B12, WSCD1, ABCB6, POGLUT1, MLANA, PDSS1, BASP1, CDH2, RFC3, CLEC19A, COXFA4L3, ANO5, GDAP1L1, BUB1, TAGLN3, FIRRM, CD200, MTFR2, PLEKHG5, ZNF821, FAM185A, FAM110B, NOTCH1, CHGA, LYZ, CPLX2, TRIM8, KCNN3, ADD2, PDK4, SARDH, CD3D, SEMA4C, EBF2, TMEM200A, HSPA13, TPPP3, HPGD, TMEM182, SAR1B, VWCE, WIF1, PDLIM7, UPK3A, CHRM1, CMKLR2, SOCS4, C1QA, CD109, EEF1A2, DAGLA, PMAIP1, SFI1, SEC11C, THBS1, ADGRB1, AGTR1, ACOX1, AUTS2, MACROH2A2, LY86, BEND7, E2F8, FKBP6, RANBP3L, TENT5B, ADK, C1D, SHLD3, ATF3, AK1, TTK, VPS50, TPGS2, GPR20, ARAP3, SUSD3, HSP90AA1, MYOZ2, MSX2, ANXA1, GNG2, LIMK1, MYC, STON1, FSCN1, C2CD2, ENPP2, LARGE2, HTR1A, TJP3, KLF2, UPP2, SLC26A8, CACNB3, S1PR2, ITGA7, RRM1, DARS2, MAP3K21, DCLK1, ACVR1C, SLC49A3, ATOH8, PODXL, PLPPR3, ISYNA1, PCMTD2, TPBG, NEURL1B, APOD, RASD2, MYOM1, CDK5R1, GABRA3, EPHB1, WBP2, OTOS, FANCG, IFRD1, ZNF341, DENND6B, STIL, PLAGL2, MAD2L1, UBA5, CSF2RA, UPK1B, PSTPIP2, HHATL, CCNG1, MYO9A, KNSTRN, ITGA2B, PKN1, SNED1, GM2A, XKR4, ST3GAL4, ADPGK, TRIB1, ZFAND2A, PCDH18, DLGAP5, MGME1, SLC41A3, NDC80, CACNA2D1, KCNQ1, SFSWAP, SIPA1, KRT19, DHRS11, PTK7, FAM168A, ARL4A, GPR146, KERA, KANK1, NUB1, SACK1G, TYRP1, KCNN1, SMOC2, GRHL3, ZBTB39, FMO3, SLC43A3, HCN2, UBE2C, C7, ARHGAP25, ETNK2, CHAF1B, GPC1, LYG2, AGO2, S100A6, CD48, RBFOX2, SH3BP2, TNNT2, EFNB1, PARVB, PCDHAC1, DPEP2, ESRP2, NOTCH2, STOM, MAP2, POC1B, DTNA, SOCS1, RBPMS2, TNNC2, HOXB7, PDGFA, DES
